Paper: PMC3969754
Gene lists read by software from the paper's tables and supplementary files (Rummagene). Names were converted to human gene symbols, whatever the organism studied; row order is not kept.

Column: v1.xml-Table_1-Gene; v1.xml-Table_2-Gene
Genes (12): ABCA1, ANGPTL4, CETP, GALNT2, HNF4A, LCAT, LIPC, LIPG, LPL, MVK, PLTP, TTC39B
